Paper: PMC9391120
Source: Rummagene, which extracts columns of genes from supplementary tables. Genes are given as human symbols even where the study used another organism, and not in the table's order.

Column: ECAM2022-9828518.nxml--Unnamed_0
Caption: binding energy of docking was −7.17 kcal/mol, −6.23 kcal/mol, and −5.81 kcal/mol, shown in **Table 1**  Molecular docking of aspirin and protein receptorELANENFKBIAIKBKBKDRIL2CASP3FGF1CTSG
Genes (8): CASP3, CTSG, ELANE, FGF1, IKBKB, IL2, KDR, NFKBIA
